Gene lists read by software from the paper's tables and supplementary files (Rummagene). Names were converted to human gene symbols, whatever the organism studied; row order is not kept.

Genes (40): APELA, CMA1, C3, ANGPT4, AGO2, CHI3L1, CIB1, C5AR1, ANXA3, ANGPTL4, BMPER, CCL11, ACVRL1, AGTR1, C6, CCL24, CD40, ADM, ABL1, ANXA1, C5, AKT3, CCR3, CHRNA7, CDH5, AQP1, BRCA1, CX3CL1, CCBE1, BTG1, APLNR, ADAM12, CTSH, CD34, C3AR1, ANGPTL3, ADM2, CELA1, AGGF1, ANGPT2
Column: main.nxml--Positive_Regulation_of_Angiogenesis_PRA
Caption: the 163 positive regulators of angiogenesis (PRA) genes (Table 1) in 73 subjects (see **Table 2**)  Sequence variants identified as damaging by GeneVetter analysis in the 163 positive regulator of angiogenesis (PRA) genes (GO:0045766) in the cohortABL1ADAM12ANGPT2ANXA3AQP1BRCA1C3C6CCBE1CCR3CD34CDH5CHI3L1CHRNA7CIB1CTSHCYP1B1EMILIN2EPHA1ETS1FGF1FGF18FLT1FOXC2GAB1GDF2GHRLHDAC7HDAC9HGFHIF1AHIPK2HK2HPSEHSPB1HYAL1IL1AITGB2JUPKLF4MAP3K3NFE2L2NOS3NRP1PAK4PDPK1PIK3C2APLCG1PLK2PRKD1PTGISPTGS2RAPGEF3RHOJSASH1SERPINE1SP1TEKUTS2R

Genes (39): CXCR2, HDAC7, HIPK1, HK2, GATA2, HMOX1, HIF1A, ERAP1, DDAH1, GAB1, GHRL, FGFBP1, FGF2, EPHA1, GHSR, ETS1, GREM1, CXCL8, FGF1, HPSE, HGF, CYP1B1, DLL1, GDF2, FGF18, CX3CR1, ENG, CYSLTR2, GATA6, F3, FLT1, GATA4, ECM1, HMGB1, CYBB, HMGA2, FOXC2, HDAC9, HIPK2
Column: main.nxml--Unnamed_1

Genes (40): KDR, KLF4, ISL1, IL10, HSPB1, ITGB8, MYDGF, PRKD1, NFE2L2, PAK4, PRKCA, MTDH, MAP3K3, NODAL, PDPK1, IL1B, PRKCB, PIK3C2A, PPP1R16B, PDCL3, ITGB1, PGF, LRG1, HSPB6, PRKD2, NRP1, JUP, PLK2, NR2E1, PIK3R6, ITGA5, JCAD, JAK1, ITGB2, NOS3, PDCD6, PLCG1, HYAL1, IL1A, PTGIS
Column: main.nxml--Unnamed_2

Genes (43): XBP1, TMIGD2, TLR3, ZC3H12A, TWIST1, RHOB, TGFBR2, PTK2B, PTGS2, ZNF304, SERPINE1, SEMA5A, RAPGEF3, S100A1, STIM1, TNN, TBXA2R, SFRP2, UTS2R, THBS1, TERT, SASH1, SMAD1, SPHK1, SIRT1, TEK, RHOJ, SRPX2, SIRT6, RAMP2, VEGFD, VEGFA, RUNX1, VASH2, SP1, WNT5A, TNFSF12, VEGFB, STAT3, SMOC2, RLN2, VEGFC, RRAS
Column: main.nxml--Unnamed_3

Genes (59): ADAM12, IL1A, SASH1, PLCG1, PDPK1, PLK2, GDF2, PAK4, PTGIS, SERPINE1, AQP1, RAPGEF3, BRCA1, ABL1, ANGPT2, EMILIN2, CCR3, ANXA3, NRP1, HPSE, FLT1, HDAC7, TEK, GHRL, HGF, PTGS2, SP1, CHRNA7, ETS1, FGF1, C3, CIB1, CCBE1, ITGB2, C6, CTSH, HIF1A, CD34, CHI3L1, EPHA1, HSPB1, NFE2L2, MAP3K3, RHOJ, GAB1, JUP, HDAC9, CDH5, PRKD1, FOXC2, HYAL1, PIK3C2A, HK2, HIPK2, KLF4, UTS2R, CYP1B1, NOS3, FGF18
Column: main.nxml--gene

Paper: PMC6700409
